Gene lists read by software from the paper's tables and supplementary files (Rummagene). Names were converted to human gene symbols, whatever the organism studied; row order is not kept.

Genes (30): ANKRD6, CELSR1, CELSR2, CELSR3, DAAM1, DAAM2, DVL2, DVL3, FZD1, FZD10, FZD2, FZD3, FZD4, FZD5, FZD6, FZD7, FZD8, FZD9, INVS, PRICKLE1, PRICKLE2, PTK7, ROR2, RYK, SCRIB, VANGL1, VANGL2, WNT11, WNT5A, WNT9B
Column: 41598_2017_Article_17509.nxml--Unnamed_0
Caption: bariatric surgery. The clinical characteristics of this human population are summarized in Supplementary Table S**1**  Relative gene expression of WNT/PCP genes in VAT compared to SATWNT ligandsWNT5AWNT9BWNT11Transmembrane proteins (receptors, co-receptors)ROR2FZD1FZD2FZD3FZD4FZD5FZD6FZD7FZD8FZD9FZD10VANGL1VANGL2CELSR1CELSR2CELSR3PTK7RYKIntracellular signaling mediatorsDVL2DVL3ANKRD6INVSSCRIBPRICKLE1PRICKLE2DAAM1DAAM2

Paper: PMC5725530
